Source: Rummagene, which extracts columns of genes from supplementary tables. Genes are given as human symbols even where the study used another organism, and not in the table's order.

Genes (383): KANSL1L, BTBD9, HS3ST5, CACNA2D1, ANKRD30B, CD180, SIX2, ELAVL2, ZC2HC1A, NR6A1, MAT2B, TMTC3, ANKRD31, DYNC2H1, RASSF3, PARG, MTHFD1, ETNK1, SULF2, ZNF655, MARVELD3, CFAP44, AFDN, DENND4C, SORCS2, RBL2, TTLL7, CLIC6, ARHGAP5, ERAP1, ZNF287, ZNF91, FHL2, INO80D, EEF1AKMT1, EMILIN2, MAP4K3, OBI1, SNAI3, QTMAN, BSX, RNF217, RBMS3, PIBF1, SLC24A5, CYP4Z1, MAGI2, BLNK, CDR2, CCDC146, SPOPL, RANBP6, KIF20B, SYDE2, GPATCH2, ITGA3, TTN, ADCY1, SEC14L6, TGIF1, ALS2, CAST, HOXA10, ID4, ZFP69B, AVP, AVEN, TUBB2B, CYRIB, CCDC169, STXBP4, DRAXIN, MIS18BP1, PUM1, CACUL1, ZNF322, DGKH, TAS2R30, GRB10, ZNF267, MYO9A, EYS, MINDY2, TRPM7, TIAM2, SGTB, NRF1, ZNF736, P2RY6, MRGBP, NRXN2, MMP1, SLC9D1, PRDM16, ZDHHC2, CLEC12A, TTC3, COX11, PRTG, RIF1, PGM3, PTPN4, CFAP210, CDYL2, CEP57, SEMA5A, SNX10, SYTL2, IL6ST, TTC33, LMCD1, LRRK1, DAAM2, CCRL2, ZMYM1, KLHL21, NABP1, TMEM126A, SSTR2, SLC71A1, UBXN10, SIL1, PDGFA, CCT8L2, ZDHHC20, PCNX4, OR11H1, IFT80, STAG2, DR1, WASHC1, FZD3, PCDH1, COL6A1, FYB2, SOS1, KCNB2, CERS3, SEC62, CCND2, PUS7L, ALDH5A1, NMNAT1, KBTBD7, RALGAPA1, AQP12B, OIP5, ARID4A, PNPLA7, PHC2, RGMB, PRDM11, NXF1, HSPA4L, TMEM132D, DGKE, PPP1R3B, FARP1, PANK3, GRK3, WDR20, HMG20A, RC3H2, MAP3K19, ZNF518A, CDC40, YWHAE, MATN2, NECTIN3, PIK3C3, GLS, PKIB, EFR3A, ARL5B, PTPRR, ZSWIM6, PSMA3, LARS1, PMP22, CNTNAP4, PYGO1, RAD54B, GATA6, FABP5, PHIP, NKX1-2, LARP7, OTUD6B, ZFP64, JMJD1C, SERPINB1, HOXA13, PDIK1L, KMT2C, TECPR2, G3BP1, CMKLR1, LHFPL2, WWOX, RNF43, COL16A1, FRMD8, ACAT1, GOLGA1, MGP, RABGAP1L, LMBRD2, MATR3, TTC28, DENND1B, DAAM1, MAGEA8, SAPCD2, SECISBP2L, KLHL29, TNFSF10, XRN2, TTC39A, CLK1, XCR1, LPIN2, HOXC12, PCGF5, AMER3, CMSS1, ANKS1B, EOLA1, SLC7A11, DPY19L4, GATAD1, ATP6V0E2, SMARCA1, PDE8B, SLC12A2, IARS1, LONRF1, PJA2, RPS6KA3, SLC7A6OS, PRKRA, ICAM5, PSMA5, UBR5, TTYH1, SMIM8, CASP2, ARHGEF5, ARHGAP29, ZSCAN30, MTUS1, PIR, MYH2, GCFC2, P2RX6, USP31, FBXO32, P2RX7, FBXW7, SCOC, HDAC9, BBC3, RNF135, FAM120C, MON2, DCLK1, ZSCAN31, AFG2B, IL7, PLCE1, DNAJB14, PLSCR4, BZW1, CAB39L, MBP, SEC31A, CNOT4, SLC35F5, ABCA3, RBM26, CAPZA1, TIA1, REL, ARK2C, MRTFB, LY6E, C18orf54, NDRG4, ARL6IP6, ORC3, ZNF708, ZBTB38, TTC27, SCAF8, ACMSD, C5orf63, SNRPN, CASP8AP2, PLXNA2, FLOT2, FOXD4L4, DLGAP1, CENPE, NAALAD2, RC3H1, PLOD2, PBDC1, MGAT4A, RFX3, CHST4, ZNF92, LRRC1, GAREM2, DAB1, GALNT7, CPNE1, ADAM22, C2CD3, ZNF148, CSRNP3, TUBGCP5, VPS36, LRRC61, TTC39B, PIK3CA, SLFN5, NAF1, CFLAR, PADI1, MTM1, MACC1, FLG, OR2A7, MAP2K6, RGPD8, PPM1A, YLPM1, MT1A, ZNF800, BLTP3B, DSC1, EVA1A, CHD9, SOCS6, EDN2, EXT1, RAB27B, ZNF813, DMTF1, MPZL3, ZNF727, NMNAT3, CCDC50, SLC22A5, ARSG, BLTP1, PPP1R9A, BEND6, PTPRB, OSBPL1A, RASA2, LUC7L3, TAOK1, FOXQ1, CKAP2, GPC5, MPZL1, SOX9, FEZF2, CRKL, AHI1, LGALS9B, CCDC92, GNRHR, CCDC18, PHF14, DAGLA, WRNIP1, INHBA, TFPI, CXADR, MSRB3, ADAMTS9, EIF3J
Column: 13058_2018_959_MOESM2_ESM.xlsx-MDA_231_IMPI_VS_MDA_231_GFP_fc2-cis_gene
Caption: address this, we used lncRNA microarray chips to examine expression profiles of lncRNAs in MDA**2**  miRNAs associated with UCA1. (XLSX 375 kb)

Paper: PMC5907460
